Source: Rummagene, which extracts columns of genes from supplementary tables. Genes are given as human symbols even where the study used another organism, and not in the table's order.

Genes (697): AHCY, COL1A1, GOT1, CDH13, CHI3L2, HSPA5, ABCA2, SERPINA1, MEGF10, LTBP1, CDH6, TPM3, GFRA2, NCAM1, PLTP, OPCML, EPHA7, DNASE2, B4GAT1, HGFAC, DPYSL2, ECM2, IGF2, CNDP2, FGB, SEMA4B, PEPD, CSF1R, FGG, NFASC, C16orf89, TKT, APOL1, PVR, IGLON5, F12, LRRC4B, RNASET2, LAMC1, BCAN, MT3, MGAT1, GLG1, EFEMP1, LCAT, SLPI, PTPRD, H4C1, DNER, MST1, C4A, DNA2, SLIT1, AJAP1, CTSD, APOB, CST6, DSC2, ANK1, CLIC1, LTBP2, SHISA5, NUTF2, SELL, PTMA, NEO1, NOTCH2, SERPINC1, TGOLN2, GPNMB, CDH2, OLFML3, TIMP1, CD55, FAM3C, COL5A1, LSAMP, EZR, GOT2, APLP2, UCHL1, SEMA6A, TMSB4X, NPTX1, NUCB1, ICOSLG, FN1, GOLM2, DEFB1, C4BPA, SPTA1, APOA1, MOG, CCL14, NRP1, SEMA7A, HBG1, LDHB, PRELP, SCG5, TREM2, VGF, CDH11, ACAN, ENPP2, MFAP4, KLK11, FGFR1, SH3BGRL, HEG1, SERPINF1, RGMB, GM2A, A1BG, ENO1, CD59, PSMA3, NBL1, SPOCK1, ISLR, CACHD1, PTPRZ1, CNDP1, LAMB1, EPHA1, F10, NRN1, MLEC, SST, CSTA, CALY, MCAM, SERPIND1, COL6A3, HTRA1, TBCA, AXL, FETUB, GOLM1, PLXNB2, FAT2, FBLN5, NCAM2, ALDOA, PRCP, MAN2A2, SEZ6L, APP, C3, YWHAB, ADAM22, LAMA5, SCG2, GSTP1, LAMP1, GSN, LMAN2, C8G, INAFM1, APOA4, BASP1, AFM, CGREF1, C6, PLXNB1, P4HB, LRP8, HRG, BTD, NECTIN1, CFL1, VTN, IGFBP7, SNCG, VWF, COCH, CHI3L1, FSCN1, EXTL2, C5, CTSZ, SCRG1, CD163, AHSG, PDIA3, PPIA, MARCKS, VCAN, TXN, SCG3, ADGRB2, MAN1A1, PCOLCE, KNG1, ITIH4, LYVE1, BCAM, MIF, TNC, LAYN, C9, HEXB, FMOD, AMBP, HSPB1, LGALS3BP, GDI2, GALNT2, CLSTN1, CSTB, CDH4, CFI, TWSG1, ITIH3, CDH5, DCN, LDHA, SOD1, GPR37L1, DDR1, PRAP1, SPON1, NPC2, CBLN1, DPP7, MDH1, SMOC1, REG3A, HBB, CADM1, PSMA1, SOD2, ART3, AGRN, PLXDC1, CTSB, C8A, ITIH2, GRIA4, CORO1A, VCAM1, FGFR2, QDPR, PTPRF, C1QA, CFD, CFP, CSF1, SERPINI1, SPARC, PODXL2, CNTN1, CBR3, NRXN1, IL6ST, HSP90B1, SNED1, CAT, ICAM5, COL1A2, NOTCH1, SEZ6L2, CP, TNFRSF1B, CHIT1, PTGDS, VSTM2A, VASN, CA1, ITM2B, NPDC1, SLITRK1, CUTA, PGRMC1, HPR, VIM, GSTO1, EXT2, LAMA2, HS6ST3, ZGRF1, GC, MEGF8, PPIB, PGAM1, TTR, FXYD6, DGCR2, YWHAH, HSP90AA1, DCC, INAFM2, PIK3IP1, DAG1, MRC2, SERPINB1, TMEM132A, LSR, RNASE4, ADAM10, CPQ, ACTG1, TGFBI, TFF3, HYOU1, TUBB4B, PGD, PON1, F5, GPC1, RNASE1, PKM, IGFBP4, TF, MGP, GPX3, APOD, MYL6, NME2, POMGNT1, MYH9, CANT1, HSPA8, VWC2, THY1, C4B, TNR, OMG, GPR158, NID2, GNPTG, FCGBP, CPE, YWHAZ, S100A8, NPTXR, FKBP1A, PRDX2, C7, NUCLEOLIN, SOD3, NELL2, SERPINA5, PIANP, PDGFB, FOLR2, PRNP, L1CAM, SERPINA4, CRTAC1, NPY, ENO2, PCDH1, APOE, MRC1, RTN4R, APOM, TNXB, NID1, PDGFA, DCD, TXNDC17, PVALB, CACNA2D1, HCRT, NTRK2, PCMT1, SHISA6, APOF, PI16, TCN2, LCP1, NEGR1, CD14, CALM1, CNTNAP2, BSG, RTN4RL2, FLNA, TALDO1, LY6H, GALNT10, ICAM2, SLC38A10, C8B, CFB, LTBP4, LRP1, NRXN3, RNASE6, PEBP4, CHGA, TPI1, CLSTN3, CEMIP, PRRT2, GSR, GFAP, FUCA2, CALR, CNTNAP4, CNTN2, FBLN2, ST6GAL2, SDF4, HSPD1, STMN1, ITIH1, CACNA2D2, GPI, SPARCL1, IGFBP3, GOLIM4, PCDH7, TIMP2, OGN, SERPINF2, RGMA, FDPS, COTL1, IGFBP5, IDS, THBS4, SHBG, AZGP1, TXNDC5, CFH, SORD, FBN1, CLU, F9, CARTPT, CADM3, EFEMP2, H1-5, NDRG2, NRP2, CD99L2, EPDR1, NTM, LAMP2, SORCS3, PSMA6, CLEC3B, CELSR2, HSPG2, ORM2, GRN, LCN2, PLXDC2, C2, PGLYRP2, HEXA, DBI, ATOX1, NAXE, SPINT2, SUSD5, FGFR3, PLD3, S100A6, WFIKKN2, GALNT13, CYCS, PSAP, OMD, FCGR3A, CSPG4, ALDOC, CD44, YWHAE, PTPRN2, FBLN1, NEFM, LAIR1, APOC1, LTF, APOC3, PRDX1, CANX, CADM4, APOH, PENK, AGT, LTA4H, AEBP1, MASP1, COMP, IGFBP6, XYLT1, NPPC, ECM1, CHL1, RBP4, IDH1, C1S, SRGN, PRRT3, GAPDH, ADM, S1PR1, DKK3, BPGM, HBD, AP2B1, CD5L, SORL1, FSTL3, HSPE1, MMP2, DSC3, C1R, CTSL, HP, CBLN3, ATP1A1, LRG1, RARRES2, ALCAM, COL4A1, FUCA1, LASP1, IGFALS, SLC3A2, DDAH1, CPVL, F2, GAP43, LAMB2, ICAM1, GANAB, PARK7, IGSF8, AGA, EFNB1, SPTB, LMNA, COL18A1, S100A9, LUM, CFHR2, NCAN, HABP2, SEMA3G, VSTM2B, HBA1, SCUBE2, IGFBP2, EPHA4, CTSH, SELENBP1, SPP1, PZP, CNTN4, PCSK1N, APLP1, MSN, GAS6, TAGLN, CRIP1, RAD23B, ECRG4, ORM1, IL1RAP, ENDOD1, TPP1, CTSF, RELN, COL6A1, CTSC, VSIG4, PRG4, PFN1, CFHR1, KLKB1, COL4A2, NRCAM, TGFBR3, GASK1B, PRKCSH, KLK6, FGA, GPR37, ADAMTS4, PROC, FABP5, OLFM1, PGK1, SLC39A10, ADAMTS1, YWHAQ, PAPLN, B2M, QSOX1, CST3, COLEC12, MEGF9, APOA2, ARHGDIA, NAGLU, HPX, TFRC, MAPT, PTPRS, CRISP3, SERPINA6, WDR1, C1RL, PTPRG, ACVR1B, SPOCK2, KIF20B, CCN2, NICOL1, SERPING1, PAM, CPN2, CD99, EFNB2, KIT, CBLN4, ESD, CLEC11A, HSP90AB1, CNTFR, GGH, ADGRL1, AHNAK, CBR1, C4BPB, LYNX1, CPB2, GALNT7, MAG, WFDC2, F13B, NRXN2, ANG, GPLD1, SAA1, THBS2, C1QB, SQSTM1, FAIM2, NENF, ROBO1, ITIH5, GDI1, ITGBL1, TYRO3, COL3A1, GDA, SNCA, PROS1, NPEPPS, ATP6AP1, A2M, IGSF21, TNFRSF21, CTSS, SEZ6, C1QC, SAA4, SERPINA7, QPCT, MFGE8, BCHE, LYZ, CTBS, SELENOP, PTPRN, SULF2, FOLR1, CPN1, SH3BGRL3, FSTL1, PLG, LGALS1, PROZ, PEBP1, PTPRJ, TAGLN2, CADM2, EFNA1, SPOCK3, ADGRL3, JCHAIN, APOC2, RNASE2, HSPA1A, RELT, CHGB, YWHAG, SERPINA3, ATRN, CA2, PROCR
Column: vdac161_suppl_supplementary_table_s5.xlsx-GBM_uniplex-Protein; vdac161_suppl_supplementary_table_s5.xlsx-BM_uniplex-Protein; vdac161_suppl_supplementary_table_s5.xlsx-CNSL_uniplex-Protein; vdac161_suppl_supplementary_table_s1.xlsx-Raw_Intensities-Unnamed_0; vdac161_suppl_supplementary_table_s1.xlsx-Scaled_Intensities-Unnamed_0
Caption: were AUROC-ranked to identify the top combinations of biomarkers (Figure 3A; Supplementary Figure S6B; **Table S5**)  Click here for additional data file

Genes (10): SERPINC1, GAP43, SAA4, APOA1, APOA2, CTSH, KLKB1, APOC1, AFM, SOD2
Column: vdac161_suppl_supplementary_table_s5.xlsx-triplex-gene1
Caption: were AUROC-ranked to identify the top combinations of biomarkers (Figure 3A; Supplementary Figure S6B; **Table S5**)  Click here for additional data file

Genes (20): SAA4, GPX3, GAP43, HSP90AA1, LCN2, PTPRJ, IDH1, SOD2, SERPINC1, TFF3, PZP, CACNA2D2, TPI1, KLKB1, LSR, CTSH, YWHAQ, NENF, CTSC, GGH
Column: vdac161_suppl_supplementary_table_s5.xlsx-triplex-gene2
Caption: were AUROC-ranked to identify the top combinations of biomarkers (Figure 3A; Supplementary Figure S6B; **Table S5**)  Click here for additional data file

Genes (32): PZP, CTSC, LAMP1, CTSZ, TFF3, FCGR3A, HSP90AA1, LSR, IDH1, FABP5, RAD23B, SRGN, COL4A1, DSC2, NENF, PTPRJ, GPX3, LAIR1, PCMT1, LCN2, CACNA2D2, YWHAQ, CTBS, CSF1R, SELL, RNASET2, TNFRSF1B, CANX, DEFB1, GGH, IL1RAP, TPI1
Column: vdac161_suppl_supplementary_table_s5.xlsx-triplex-gene3
Caption: were AUROC-ranked to identify the top combinations of biomarkers (Figure 3A; Supplementary Figure S6B; **Table S5**)  Click here for additional data file

Genes (52): PSMA6, S100A6, VSIG4, ARHGDIA, LTA4H, PFN1, PGAM1, PSMA3, S100A8, SH3BGRL3, YWHAE, CFL1, LMNA, CLIC1, SAA1, BPGM, PPIA, VWF, FKBP1A, YWHAH, CA1, S100A9, COTL1, PRDX2, CAT, CA2, GPI, SERPINA3, CNDP2, YWHAG, HBB, ENO1, GSTO1, REG3A, NEFM, YWHAZ, MYL6, CSTB, HSP90AA1, LDHA, SH3BGRL, MYH9, HBD, PGK1, HBA1, LCN2, APOB, PSMA1, TPM3, GAPDH, ACTG1, HSP90AB1
Column: vdac161_suppl_supplementary_table_s2.xlsx-Malignant_and_NonMalignant-Malignant
Caption: p.adjust function, stats v4.0.3 R package across all iterations were used in downstream analyses (**Supplementary Table S2**)  Click here for additional data file

Genes (112): TF, SERPINI1, CRTAC1, CNTNAP4, LRP1, PGRMC1, PIK3IP1, PTPRS, PI16, CNTN2, RTN4RL2, ITGBL1, CUTA, CELSR2, IGSF21, SEZ6L2, EFNB2, APLP1, NPPC, PTPRG, FGFR2, CNDP1, RGMA, MEGF10, ADAMTS4, CLEC3B, GALNT10, ENDOD1, CNTN1, ST6GAL2, RNASE1, SEMA3G, GPR158, CD55, XYLT1, NCAM2, DNER, LTBP4, PENK, CADM3, ECM1, PTPRN2, EFEMP2, TIMP2, ANG, NPDC1, HSPG2, CPQ, ADAM10, IGSF8, MCAM, FBLN2, ITIH5, OMG, DPP7, PAM, CD59, PRCP, ART3, DNA2, OLFML3, CTSF, FBLN5, GALNT13, B4GAT1, GM2A, IGF2, SORL1, NPC2, COCH, PTGDS, NFASC, POMGNT1, RARRES2, GRIA4, KLK6, APLP2, MFAP4, APP, NTRK2, HCRT, CPE, SEMA7A, ECM2, NEGR1, SLITRK1, NCAN, NRXN3, EFEMP1, CCL14, ADGRL1, NBL1, NPY, RTN4R, NRXN2, PLXNB2, OGN, PPIB, NRCAM, RELN, PLXDC1, SELENOP, BTD, OPCML, GOLIM4, GSN, MASP1, ACAN, BCAN, CLU, CADM4, GALNT2
Column: vdac161_suppl_supplementary_table_s2.xlsx-Malignant_and_NonMalignant-Non-Malignant
Caption: p.adjust function, stats v4.0.3 R package across all iterations were used in downstream analyses (**Supplementary Table S2**)  Click here for additional data file

Genes (9): ORM1, RBP4, APOA2, GAP43, DGCR2, PLG, SOD2, SERPINC1, AFM
Column: vdac161_suppl_supplementary_table_s2.xlsx-Pairwise_Differentials-gbmUP_vs_otherDOWN
Caption: p.adjust function, stats v4.0.3 R package across all iterations were used in downstream analyses (**Supplementary Table S2**)  Click here for additional data file

Genes (31): WFDC2, CFL1, PLXNB1, CNTNAP2, TALDO1, DNASE2, HSPA1A, NME2, CLIC1, EFNA1, CTSH, QSOX1, KIT, HSP90AA1, BCAM, HSPA8, GGH, LAYN, EZR, LASP1, PDIA3, NECTIN1, GSTP1, NAXE, DDR1, PFN1, YWHAH, TAGLN2, TXNDC17, PPIA, TPI1
Column: vdac161_suppl_supplementary_table_s2.xlsx-Pairwise_Differentials-gbmDOWN_vs_otherUP
Caption: p.adjust function, stats v4.0.3 R package across all iterations were used in downstream analyses (**Supplementary Table S2**)  Click here for additional data file

Genes (17): VTN, APOA4, APOA1, ITIH1, APOL1, PON1, PLG, AFM, C8B, APOC1, SAA4, APOA2, CPN1, ITIH2, SERPINC1, KLKB1, C5
Column: vdac161_suppl_supplementary_table_s2.xlsx-Pairwise_Differentials-gbmUP_vs_cnslDOWN
Caption: p.adjust function, stats v4.0.3 R package across all iterations were used in downstream analyses (**Supplementary Table S2**)  Click here for additional data file

Genes (40): HEXB, EZR, HSPA8, CTSH, MAN1A1, HEG1, GRIA4, PTPRJ, TNR, PLXNB1, CTBS, LAMP2, RAD23B, DPP7, DDR1, PDIA3, GANAB, CACNA2D2, CANX, RNASET2, NRXN2, AGT, WFDC2, LAMP1, NTRK2, CTSZ, NECTIN1, DSC2, SUSD5, PVR, CTSD, NEGR1, CBLN3, DNASE2, CNTNAP2, EFNA1, OLFM1, CANT1, SEMA7A, FAT2
Column: vdac161_suppl_supplementary_table_s2.xlsx-Pairwise_Differentials-gbmDOWN_vs_cnslUP
Caption: p.adjust function, stats v4.0.3 R package across all iterations were used in downstream analyses (**Supplementary Table S2**)  Click here for additional data file

Genes (24): AHCY, LSR, CFL1, ENO1, TFF3, CTSC, CRISP3, WDR1, PGD, GGH, LCN2, PGK1, IDH1, YWHAH, LASP1, BCAM, FGG, PZP, YWHAQ, CHI3L2, HSP90AA1, HSPA1A, TAGLN2, TPI1
Column: vdac161_suppl_supplementary_table_s2.xlsx-Pairwise_Differentials-bmUP_vs_otherDOWN
Caption: p.adjust function, stats v4.0.3 R package across all iterations were used in downstream analyses (**Supplementary Table S2**)  Click here for additional data file

Genes (27): CST6, IGFBP6, FGFR3, CEMIP, CST3, MLEC, SELL, SCRG1, RELT, PRAP1, GPX3, GAP43, GAS6, PRELP, CD163, VSIG4, PRRT3, LYVE1, EXT2, APOD, IGFBP5, CACNA2D2, SPOCK1, CDH4, NENF, SOD2, COL4A1
Column: vdac161_suppl_supplementary_table_s2.xlsx-Pairwise_Differentials-bmDOWN_vs_otherUP
Caption: p.adjust function, stats v4.0.3 R package across all iterations were used in downstream analyses (**Supplementary Table S2**)  Click here for additional data file

Genes (13): RBP4, AFM, CST3, ORM1, CEMIP, VSIG4, IGFBP6, PRELP, LYVE1, GAP43, PRAP1, CST6, SOD2
Column: vdac161_suppl_supplementary_table_s2.xlsx-Pairwise_Differentials-gbmUP_vs_bmDOWN
Caption: p.adjust function, stats v4.0.3 R package across all iterations were used in downstream analyses (**Supplementary Table S2**)  Click here for additional data file

Genes (31): HSPA1A, LSR, TPI1, PPIA, LCN2, KIT, YWHAQ, IDH1, PSMA1, PGK1, GGH, PGD, H4C1, HSPA8, ACTG1, DDR1, AHCY, TALDO1, YWHAH, HSP90AA1, TAGLN2, EZR, BCAM, PFN1, PZP, CLIC1, CFL1, NME2, LASP1, LAYN, WDR1
Column: vdac161_suppl_supplementary_table_s2.xlsx-Pairwise_Differentials-gbmDOWN_vs_bmUP
Caption: p.adjust function, stats v4.0.3 R package across all iterations were used in downstream analyses (**Supplementary Table S2**)  Click here for additional data file

Genes (8): VTN, LCN2, ITIH4, CRISP3, PZP, APOB, CFB, TFF3
Column: vdac161_suppl_supplementary_table_s2.xlsx-Pairwise_Differentials-bmUP_vs_cnslDOWN
Caption: p.adjust function, stats v4.0.3 R package across all iterations were used in downstream analyses (**Supplementary Table S2**)  Click here for additional data file

Genes (59): CD55, CBLN3, SCRG1, PTPRJ, CTSD, CTSZ, CST6, GPX3, AGT, SHISA5, NENF, COL4A1, GPR37, THY1, IGFBP6, MLEC, DPP7, NBL1, TNR, MAN1A1, ICOSLG, ART3, FAT2, CACNA2D2, NRXN2, MCAM, CDH4, INAFM1, LAMP1, PRRT3, B2M, OLFM1, SLITRK1, FGFR1, CTSH, CSF1R, CACHD1, CTBS, RELT, CNDP1, GRIA4, CANX, PRAP1, CEMIP, IL1RAP, SPOCK1, FABP5, SELL, LAIR1, OPCML, RNASET2, HEG1, SEMA7A, KLK11, FGFR3, EXTL2, NTRK2, CNTFR, PRELP
Column: vdac161_suppl_supplementary_table_s2.xlsx-Pairwise_Differentials-bmDOWN_vs_cnslUP
Caption: p.adjust function, stats v4.0.3 R package across all iterations were used in downstream analyses (**Supplementary Table S2**)  Click here for additional data file

Genes (62): OLFM1, NRXN3, PCMT1, GANAB, CTSZ, CBLN3, HEXB, LAMP1, CANX, RAD23B, DSC2, HTRA1, FAT2, PLXNB1, NBL1, DNASE2, B2M, SUSD5, GPX3, CNDP1, RNASET2, INAFM1, AGT, CACHD1, FGFR1, TNR, CD55, COL4A1, MAG, PRCP, LAMP2, NEGR1, CTSH, HEG1, CANT1, THY1, RELN, CNTFR, PRKCSH, PTPRJ, DPP7, CTSD, GRIA4, MCAM, CSF1R, RGMB, ICOSLG, MLEC, NENF, CACNA2D2, CNTNAP2, CBLN1, PVR, NTRK2, CTBS, NRXN2, LAIR1, SCRG1, COL6A1, SHISA5, MAN1A1, SEMA7A
Column: vdac161_suppl_supplementary_table_s2.xlsx-Pairwise_Differentials-cnslUP_vs_otherDOWN
Caption: p.adjust function, stats v4.0.3 R package across all iterations were used in downstream analyses (**Supplementary Table S2**)  Click here for additional data file

Genes (17): APOL1, C5, C3, ITIH4, APOC1, TFF3, KLKB1, ITIH1, VTN, APOA1, PON1, FGG, CFB, APOA2, APOB, C8B, ITIH2
Column: vdac161_suppl_supplementary_table_s2.xlsx-Pairwise_Differentials-cnslDOWN_vs_otherUP
Caption: p.adjust function, stats v4.0.3 R package across all iterations were used in downstream analyses (**Supplementary Table S2**)  Click here for additional data file

Paper: PMC9639356
